Gene lists read by software from the paper's tables and supplementary files (Rummagene). Names were converted to human gene symbols, whatever the organism studied; row order is not kept.

Genes (8): C12orf57 C2 C3 C4A C5 C6 C7 C9
Column: rna-9-446.nxml--sRNA
Caption: selected sRNAs by an independent method and to monitor their expression under various conditions (**Table 2**)  Table 2. Validated sRNAscircular chromosomeC1C2C3C4C5C6C7C8C9C10

Paper: PMC3384568
